Paper: PMC9853064 (part 7 of 11)
Source: Rummagene, which extracts columns of genes from supplementary tables. Genes are given as human symbols even where the study used another organism, and not in the table's order.

Column: DataSheet_2.xlsx-c23-gene
Caption: as determined by Seurat’s FindAllMarkers, across all clusters. Complete gene lists are given in **Supplementary File 2**  Click here for additional data file
Genes (2040): AAAS, AAMP, ABCD3, ABCE1, ABCF1, ABCG1, ABHD13, ABHD17C, ABHD6, ABI1, ABL2, ABR, ABRACL, ABTB2, ACAA2, ACACA, ACBD6, ACHE, ACIN1, ACOT7, ACSL3, ACSS1, ACTA2, ACTG1, ACTL6A, ACTN1, ACTR10, ACTR1A, ACTR2, ACTR3, ACTRT3, ADAM10, ADAM8, ADAM9, ADAT1, ADCK2, ADCY6, ADGRA3, ADGRG6, ADM2, ADNP, ADPRH, AEBP2, AFAP1, AFDN, AFF4, AFG3L2, AFTPH, AGFG1, AGO2, AGPAT4, AHCYL2, AHI1, AIRE, AK4, AKAP13, AKAP5, AKAP9, AKNA, ALAS1, ALCAM, ALDH4A1, ALDH7A1, ALKBH1, ALMS1, AMN1, ANAPC15, ANKH, ANKIB1, ANKRD11, ANKRD12, ANKRD13A, ANKRD29, ANKRD44, ANKRD46, ANO8, ANO9, ANP32A, ANTXR1, ANTXR2, ANXA11, ANXA3, ANXA4, ANXA5, ANXA6, ANXA7, AP1G1, AP1M1, AP3D1, APAF1, APBB2, API5, APLP1, APOBEC3H, APPL1, ARCN1, ARF1, ARF3, ARF4, ARFGEF1, ARFGEF2, ARGLU1, ARHGAP1, ARHGAP10, ARHGAP22, ARHGAP28, ARHGAP30, ARHGAP31, ARHGAP32, ARHGAP5, ARHGEF2, ARHGEF9, ARID1A, ARID1B, ARID2, ARID4A, ARID4B, ARID5B, ARIH1, ARL1, ARL13B, ARPC5, ARPP19, ARRB1, ARRDC1, ARVCF, ASAP1, ASB14, ASB3, ASH1L, ASIC3, ASNS, ASPSCR1, ASXL3, ATAD2, ATAD5, ATF1, ATF3, ATF6, ATF7IP, ATG101, ATG13, ATG14, ATG16L1, ATG4D, ATL2, ATP11A, ATP13A3, ATP2A3, ATP2B1, ATP2B4, ATP5F1A, ATP5MF, ATP5MG, ATP6V0D1, ATP6V0E1, ATP6V1B2, ATP6V1C1, ATP6V1D, ATP6V1E1, ATRNL1, ATRX, ATXN7L3, ATXN7L3B, AZIN1, B4GALT1, B4GALT5, BACH1, BAHD1, BAIAP2L1, BANF1, BAP1, BASP1, BATF, BATF3, BAZ1B, BAZ2A, BAZ2B, BBX, BCAS3, BCAS4, BCKDHA, BCKDHB, BCL2A1, BCL2L14, BCL9L, BCLAF1, BCLAF3, BCOR, BDP1, BECN1, BEND5, BHLHE40, BHLHE41, BICD2, BICRAL, BIRC2, BIRC3, BIRC5, BIRC6, BLTP3A, BLTP3B, BMP2K, BOD1L1, BPTF, BRD2, BRD4, BRD7, BRD8, BRI3BP, BRIP1, BRK1, BRMS1L, BRWD1, BSDC1, BTBD7, BTBD9, BTF3, BTG1, BUB1, BUD13, BUD31, C2CD2, C6orf52, CAB39, CAB39L, CACNB3, CADM4, CALM3, CAMSAP1, CAMTA2, CANT1, CAP1, CAPN15, CAPRIN2, CAPZA1, CAPZB, CASC3, CASK, CASP3, CATSPERG, CBX4, CBY1, CC2D1B, CCAR1, CCDC136, CCDC14, CCDC186, CCDC28A, CCDC50, CCDC57, CCDC69, CCDC88A, CCDC9, CCL19, CCNC, CCND1, CCNG2, CCNI, CCNL1, CCNQ, CCNT2, CCP110, CCR7, CCSER1, CCSER2, CCT7, CCT8, CCZ1, CD200, CD226, CD247, CD40, CD44, CD47, CD48, CD5, CD74, CD80, CD81, CD82, CD83, CD99L2, CDC37, CDC37L1, CDC42, CDC42BPA, CDC42EP3, CDC42EP4, CDC42SE2, CDC7, CDC73, CDK11B, CDK12, CDK13, CDK14, CDK16, CDK17, CDK5, CDKN1A, CDKN2D, CDS2, CENPI, CENPM, CENPS, CEP120, CEP128, CEP135, CEP170, CEP350, CEP44, CEP85L, CEP89, CEP97, CERS6, CFAP20, CFAP251, CFAP36, CFAP54, CFAP91, CFL1, CFLAR, CGNL1, CHAC2, CHAMP1, CHCHD5, CHD1L, CHD3, CHD4, CHD6, CHD7, CHD9, CHKA, CHN1, CHRNA2, CHRNE, CHST1, CHTOP, CIDEA, CIITA, CIRBP, CITED4, CKAP5, CLASP2, CLCN7, CLDN4, CLDND1, CLIC2, CLINT1, CLIP1, CLIP4, CLK1, CLK2, CLK4, CLPTM1, CLTA, CLTC, CMIP, CMTR1, CNDP2, CNIH4, CNN2, CNOT1, CNOT2, CNOT4, CNOT7, CNOT9, CNTFR, CNTNAP1, COG4, COL27A1, COPE, COPS2, CORO1B, CORO1C, COTL1, COX4I1, COX7A1, CPAP, CPEB4, CPLANE1, CPNE1, CPSF6, CRADD, CREBBP, CREBRF, CRIM1, CRIP1, CRIPT, CRISPLD2, CRPPA, CRYL1, CSDE1, CSE1L, CSNK1A1, CSNK1E, CSNK1G1, CSNK1G3, CSNK2A1, CSNK2A2, CSRNP1, CSRNP2, CTBP2, CTNNAL1, CTR9, CTSC, CTTNBP2NL, CUL1, CUL3, CUL4A, CUL7, CWC22, CWC25, CWC27, CXADR, CXCR4, CXCR5, CXXC1, CXXC5, CYB5B, CYBRD1, CYFIP1, CYLD, CYTH1, DAAM1, DAB1, DAPK1, DAPP1, DCLK3, DCP2, DCTN1, DCTN4, DCUN1D4, DCUN1D5, DDA1, DDB1, DDHD1, DDR1, DDT, DDX17, DDX23, DDX31, DDX52, DDX6, DECR1, DEGS1, DENND10, DENND1C, DENND4A, DENND4C, DENND5A, DENND5B, DEPDC5, DEPDC7, DEXI, DHPS, DHRS7B, DHX16, DHX58, DHX9, DIDO1, DIP2B, DIS3L, DIS3L2, DIXDC1, DLGAP3, DLGAP4, DMTF1, DMXL2, DNAJA1, DNAJA2, DNAJB1, DNAJB4, DNAJC12, DNAJC15, DNAJC17, DNAJC21, DNAJC4, DNAJC7, DNM1, DNM1L, DNMT3A, DOCK10, DOCK4, DOCK7, DOCK8, DOK5, DPF2, DPH5, DPM2, DRC1, DSCAML1, DSTN, DTNB, DTX1, DTX2, DUT, DYNC1I2, DYNC1LI1, DYNC2I2, DYNLL2, DYRK1A, DYSF, DZIP1, ECD, ECH1, ECPAS, EEA1, EED, EEF1A1, EEF1G, EEF2, EFHB, EHD1, EIF1, EIF2AK4, EIF2B4, EIF2S2, EIF3A, EIF3D, EIF3E, EIF3F, EIF3G, EIF3H, EIF3K, EIF3M, EIF4A2, EIF4A3, EIF4B, EIF4E, EIF4EBP2, EIF4G2, EIF5B, ELAVL1, ELK3, ELOA, EMID1, EMILIN2, ENGASE, ENO3, ENOX1, ENPP2, ENTREP1, EP300, EP400, EPAS1, EPB41, EPB41L4A, EPC1, EPC2, EPG5, EPS15, EPSTI1, ERAP2, ERBB3, ERBIN, ERC1, ERCC5, ERICH6, ESCO1, ESRP1, ETAA1, ETV3, ETV6, EVA1B, EVI5L, EWSR1, EXOC1, EXOC7, EXOC8, EYA2, EZH1, EZH2, EZR, F11R, FABP5, FADS1, FADS2, FAM107B, FAM114A2, FAM117A, FAM13A, FAM13B, FAM174A, FAM184A, FAM193A, FAM229A, FAM32A, FAM76B, FANCD2, FAR1, FAS, FASTK, FAT2, FAU, FBN1, FBRSL1, FBXL17, FBXO2, FBXO32, FBXO34, FBXO38, FBXO44, FBXO6, FBXO8, FBXO9, FBXW11, FBXW12, FBXW5, FBXW7, FCER2, FCHSD2, FCSK, FDFT1, FEM1B, FER, FERMT3, FGD2, FGF9, FIP1L1, FIS1, FKBP8, FLNA, FLNB, FLOT1, FMR1, FNBP1, FNIP1, FNTA, FOXO1, FOXP4, FOXS1, FREM2, FRYL, FSCN1, FSD1L, FTO, FUBP1, FUT8, FXR1, FXR2, FYTTD1, GABARAPL2, GABBR1, GABPB1, GADD45A, GADD45B, GAK, GALK1, GALNT10, GALNT7, GAN, GANAB, GARRE1, GATA4, GATAD2A, GATAD2B, GATD3, GBF1, GCC2, GCDH, GCNT2, GDI1, GET3, GFPT1, GFPT2, GGA2, GHITM, GINM1, GIPC2, GIT2, GJA4, GJB2, GK5, GLTP, GLYR1, GMCL1, GMPS, GNAI3, GNB1, GNB5, GNG5, GNL1, GNLY, GNPDA1, GOLGA2, GOLGA5, GOLGB1, GOLPH3L, GON4L, GORAB, GPAT4, GPATCH2, GPATCH3, GPATCH8, GPBAR1, GPBP1, GPC1, GPR108, GPR132, GPR183, GPR52, GPRC5C, GPS2, GRAMD1B, GRHPR, GRSF1, GSTT1, GSTT2, GTF2A1, GTF2E2, GTF2I, GTF2IRD2, GTF3C1, GTF3C2, GTF3C4, GTPBP3, GUCD1, GYS1, H2AZ2, HACL1, HACL2, HADHA, HAUS5, HAUS7, HBP1, HBS1L, HCLS1, HCN2, HDAC1, HDAC6, HDGF, HDGFL3, HECTD2, HELZ, HERC2, HERC4, HESX1, HIBCH, HIPK1, HIPK2, HIPK3, HIVEP1, HLX, HMBOX1, HMGB3, HMGN1, HNRNPA1, HNRNPA2B1, HNRNPA3, HNRNPD, HNRNPDL, HNRNPH1, HNRNPH3, HNRNPK, HNRNPL, HNRNPLL, HNRNPM, HNRNPR, HNRNPU, HNRNPUL2, HOOK2, HOOK3, HP1BP3, HPCAL1, HSD17B12, HSD17B4, HSP90AA1, HSPA1A, HSPA2, HSPA5, HSPA8, HUS1, HUWE1, IDE, IDO1, IER3, IER5L, IFI27L2, IFI30, IFRD1, IFT122, IFT74, IFT88, IGBP1, IGF1R, IGHMBP2, IGSF3, IKBKB, IKBKG, IL12A, IL1RN, IL21R, IL22RA2, IL4I1, IL6ST, ILK, IMPA1, IMPDH1, ING2, ING4, INO80D, INPP4B, INPP5B, INPP5F, INPP5K, INPPL1, INSYN1, INTS3, INTS6, IP6K2, IPMK, IPO8, IPPK, IRAK2, IRAK3, IRF1, IRF2, IRF4, ISCU, ITGB3, ITM2C, ITPK1, ITPKB, ITSN2, IVD, IWS1, JADE2, JAK1, JAK3, JAM3, JARID2, JMJD1C, JUNB, KANSL1L, KARS1, KAT2B, KAT5, KAT6A, KAT6B, KAT7, KAT8, KATNIP, KCMF1, KCNK6, KCNN1, KCTD11, KCTD17, KCTD20, KDM2A, KDM2B, KDM3B, KDM4A, KDM5A, KDM5B, KDM5C, KDSR, KEAP1, KHDRBS1, KHSRP, KIAA0513, KIAA1671, KIF13B, KIF15, KIF1C, KIF3B, KIT, KLF7, KLHDC10, KLHL27, KMT2A, KMT2C, KMT2E, KMT5B, KPNA2, KPNA3, KPNA4, KPNA6, KPNB1, KRI1, KRIT1, KTN1, KYNU, L2HGDH, LAMP2, LAMP3, LAP3, LARP1, LARP7, LAT, LATS2, LDB1, LENG8, LETM1, LGMN, LIG3, LIMA1, LIMCH1, LITAF, LMAN1, LMBR1L, LMBRD1, LMNB1, LMO7, LMTK3, LNX2, LPCAT1, LPIN2, LRBA, LRCH3, LRIF1, LRIG2, LRRC1, LRRC47, LRRCC1, LRRFIP1, LRRK1, LSP1, LSR, LTA4H, LUZP1, LY6E, LY75, LYPLAL1, LZIC, LZTS1, MACO1, MAD2L2, MAFF, MAGED1, MAGED2, MALT1, MAN1A1, MAP2K1, MAP2K7, MAP3K1, MAP3K14, MAP3K20, MAP3K7, MAP4, MAP7D3, MAPK9, MAPKAP1, MAPRE1, MARCHF7, MARCKSL1, MARF1, MARK3, MAST2, MATR3, MBD1, MBNL1, MBNL2, MBOAT1, MBTPS1, MCCC1, MCL1, MCM3AP, MCM7, MCRIP1, MCU, MDC1, MDK, MDM2, MDM4, MECP2, MED1, MED10, MED12, MED12L, MED13, MED13L, MED25, MEGF11, MEMO1, MEN1, METAP1, METTL2A, MEX3C, MFN1, MFSD8, MGA, MGRN1, MIA3, MICAL3, MICALL2, MICU1, MIER1, MIER3, MIGA1, MIIP, MINK1, MISP3, MKLN1, MKRN1, MKX, MLLT10, MMP15, MMUT, MOB1A, MOB1B, MOB3A, MORC2, MORC3, MORF4L1, MOV10, MPDU1, MPHOSPH8, MPST, MROH1, MRTFA, MRTFB, MSH2, MSH3, MSH6, MSL1, MT-CO1, MT-CO3, MT-ND1, MT-ND5, MTA3, MTCL2, MTF2, MTHFD1, MTHFD2, MTHFS, MTM1, MTMR1, MTMR12, MTMR3, MTMR4, MTMR8, MTREX, MTX2, MUS81, MVB12B, MVP, MX1, MXD1, MYADM, MYB, MYD88, MYH9, MYL12A, MYL6, MYL9, MYLK, MYNN, MYO1C, MYO1G, MYO5A, MYO5B, MYO5C, MYO9A, MYO9B, N4BP1, NAA15, NAA30, NAA35, NAB2, NACA, NADK, NAP1L1, NAV2, NBEA, NCBP1, NCF4, NCKAP1L, NCOA2, NCOA3, NCOA4, NCOA7, NCOR1, NCOR2, NDOR1, NDST2, NDUFV3, NECAP2, NEDD1, NEK3, NELFA, NFE2L1, NFE2L3, NFKB1, NFKB2, NFKBIL1, NFKBIZ, NFYA, NGRN, NIBAN1, NIN, NIPA2, NIPBL, NIPSNAP2, NKIRAS1, NKTR, NME7, NMNAT1, NOCT, NOD2, NOL10, NOL4L, NOL8, NONO, NPAS2, NPEPPS, NPHP3, NPR1, NR4A1, NR4A3, NRAS, NRDC, NRDE2, NRM, NSA2, NSD1, NSD2, NSD3, NSMCE1, NT5DC2, NTAN1, NTNG2, NUAK2, NUB1, NUBP1, NUCB1, NUDC, NUDT12, NUDT15, NUDT4, NUMA1, NUP205, NUP50, NUP62, NUP98, NVL, NXF1, NXN, NXNL2, OAT, ODF2L, OGA, OGDH, OGFRL1, OS9, OSBPL9, OSGIN2, OSTF1, OTUB1, OTUD4, OTUD5, OTULIN, OXA1L, P2RY10, P2RY14, PABPC1, PABPN1, PACS1, PACSIN2, PAFAH1B1, PAIP1, PALM2AKAP2, PALS1, PAN3, PANK3, PAPOLA, PARM1, PARP10, PARP11, PARP4, PARVB, PAX8, PAXBP1, PBRM1, PBX3, PBXIP1, PCBP2, PCCA, PCDHAC2, PCGF5, PCIF1, PCM1, PCMTD1, PCNP, PCNT, PCNX1, PCOLCE, PDAP1, PDE4DIP, PDGFA, PDGFRB, PDGFRL, PDHB, PDLIM4, PDS5B, PEBP1, PELI1, PELP1, PFDN5, PFKL, PFN1, PGM1, PHACTR1, PHACTR2, PHAX, PHC3, PHF12, PHF14, PHF21A, PHF3, PHF8, PHIP, PHTF2, PI4K2B, PI4KA, PI4KB, PIAS1, PIAS4, PIK3C2B, PIK3C3, PIK3CB, PIK3R3, PIKFYVE, PIN1, PIP4K2A, PIP5K1A, PITPNM2, PJA2, PKDCC, PKM, PKN2, PLA2G5, PLAAT3, PLAC9, PLAG1, PLCL2, PLEKHA1, PLEKHF2, PLEKHG1, PLEKHG2, PLEKHM2, PLVAP, PLXNC1, PMAIP1, PMF1, PML, PNISR, PNN, PNPLA6, PNRC1, POGK, POGLUT1, POLA1, POLB, POLI, POLR1D, POLR2A, POLR2B, POLR2C, POLR3C, POMK, POMT2, POP4, POT1, POU2F1, PPFIA1, PPIP5K2, PPM1B, PPM1D, PPP1R12A, PPP1R15B, PPP1R18, PPP1R21, PPP1R37, PPP1R7, PPP1R9A, PPP1R9B, PPP2CA, PPP2R5C, PPP2R5E, PPP4C, PPP4R2, PPP4R3A, PPP4R3B, PPP6C, PPP6R3, PRAF2, PRCC, PRDM2, PRDX2, PRDX3, PREX1, PRKAG1, PRKAR1B, PRKCA, PRKCB, PRKCE, PRKCI, PRKCSH, PRKCZ, PRMT1, PRMT2, PRMT9, PRP4K, PRPF3, PRPF31, PRPF39, PRPF40A, PRPF6, PRPSAP1, PRR14, PRR14L, PRRC2A, PRRC2B, PRRC2C, PRSS12, PRSS2, PRSS23, PRXL2A, PSD3, PSIP1, PSMC3IP, PSMD1, PSMD13, PSMD3, PSME1, PSME2, PSME4, PSMG4, PSPH, PTBP1, PTBP2, PTDSS1, PTEN, PTGDR, PTGIR, PTGR3, PTK2, PTK2B, PTMA, PTMS, PTP4A2, PTPN1, PTPN13, PTPRE, PTPRF, PVR, PWWP2A, PXK, PXMP2, QSER1, R3HDM2, RAB10, RAB11B, RAB11FIP2, RAB1B, RAB27A, RAB33B, RAB4A, RAB5B, RAB6A, RAB8B, RAB9A, RABEP1, RABEPK, RABGAP1, RABGAP1L, RABGEF1, RACK1, RAD18, RAD21, RAD51C, RAF1, RALBP1, RALGAPA1, RALGAPA2, RALGPS1, RALY, RANBP2, RANBP3, RANBP6, RAP1A, RAP2B, RAP2C, RAPGEF1, RAPGEF2, RASA2, RASGRP1, RASSF2, RASSF3, RBBP4, RBBP6, RBBP7, RBFOX2, RBFOX3, RBL2, RBM10, RBM12, RBM12B, RBM14, RBM23, RBM25, RBM39, RBM43, RBM45, RBM5, RBM6, RBP7, RBPMS, RCN1, RCN2, RCOR1, RCOR3, RCSD1, RECQL, REL, RELB, RELCH, RELT, REPS1, REPS2, RESF1, REST, RETREG3, RETSAT, REV3L, RFX5, RFXANK, RGS1, RHBDD1, RHBDF1, RHOC, RHOF, RHOV, RIC1, RIF1, RIGI, RIMKLB, RIN2, RIPK2, RNF10, RNF111, RNF114, RNF126, RNF144A, RNF145, RNF167, RNF169, RNF19A, RNF19B, RNF2, RNF20, RNF214, RNF34, RNF4, RNMT, RO60, ROBO1, RPA2, RPP14, RRAGA, RRAS, RRAS2, RRP8, RSBN1L, RSF1, RSRC1, RSRC2, RSU1, RTF1, RTF2, RTN3, RTN4, RUBCN, RUNX2, RYBP, S1PR5, SACS, SAFB, SAFB2, SAMSN1, SAP130, SARNP, SART3, SBNO1, SBNO2, SCAMP2, SCLT1, SCN3A, SCN3B, SCN4B, SCN9A, SCYL2, SDE2, SEC11A, SEC16A, SEC23IP, SEC61A2, SEC61B, SECISBP2L, SELENOT, SELPLG, SEMA7A, SENP1, SENP2, SENP5, SEPTIN11, SEPTIN4, SEPTIN6, SEPTIN9, SERBP1, SERPINB6, SERPINE1, SERTAD1, SERTAD2, SERTAD3, SESN3, SESTD1, SET, SETD3, SETD5, SF1, SF3B1, SF3B2, SFMBT1, SFPQ, SFR1, SGPP1, SH2B3, SH3BGRL, SHISA4, SIAH2, SINHCAF, SIPA1L1, SIRT1, SKA2, SKIL, SKP1, SLAMF1, SLC12A7, SLC15A4, SLC16A7, SLC18B1, SLC22A23, SLC23A2, SLC25A11, SLC25A23, SLC25A29, SLC25A34, SLC25A36, SLC25A5, SLC25A6, SLC2A1, SLC35B2, SLC35E3, SLC38A1, SLC39A9, SLC44A1, SLC4A2, SLC4A4, SLC6A12, SLC7A1, SLC7A11, SLC9A8, SLCO3A1, SLCO5A1, SLIRP, SLK, SMAD7, SMAGP, SMAP2, SMARCA2, SMARCA5, SMARCC1, SMARCD1, SMARCE1, SMC1A, SMC2, SMC3, SMC4, SMC5, SMC6, SMG1, SMG6, SMIM12, SMIM19, SMO, SMOC1, SMURF1, SMURF2, SNAPC2, SNAPIN, SNIP1, SNRNP27, SNRPC, SNTB1, SNUPN, SNW1, SNX14, SNX20, SNX27, SNX29, SNX4, SNX5, SNX6, SNX7, SNX9, SOCS2, SOCS5, SON, SP1, SPA17, SPAG9, SPATA7, SPDEF, SPDL1, SPEN, SPG11, SPIB, SPIC, SPICE1, SPIDR, SPIN1, SPINT1, SPNS1, SPOP, SPRED1, SPRYD3, SPSB1, SPTAN1, SQSTM1, SREBF2, SREK1, SREK1IP1, SRGAP1, SRGN, SRI, SRP72, SRRM2, SRRT, SRSF10, SRSF11, SRSF4, SS18, SSC4D, SSH1, SSH2, SSR2, SSR4, ST13, ST14, ST3GAL1, ST3GAL2, ST3GAL3, ST6GAL1, ST6GALNAC2, ST7, ST8SIA4, STAG2, STAMBP, STARD8, STAT1, STAT3, STAT4, STAT5A, STAT5B, STAT6, STIM2, STIP1, STK10, STK17B, STK24, STK25, STK36, STK38, STK4, STK40, STRN3, STS, STUB1, STXBP2, STXBP3, SUB1, SUCLG2, SUCO, SUDS3, SUGCT, SUGP1, SUGT1, SUMO2, SUOX, SUPT16H, SUPT3H, SUPT5H, SUPT6H, SWAP70, SYF2, SYNE2, SYNGR2, TAB2, TACC1, TADA3, TAF10, TAMALIN, TANGO6, TANK, TAOK3, TAPBP, TASOR, TAX1BP1, TAX1BP3, TBC1D1, TBC1D10B, TBC1D15, TBC1D22A, TBC1D22B, TBC1D4, TBC1D8, TBC1D9, TBCA, TBCEL, TBL1XR1, TCAF1, TCAF2, TCF20, TCF3, TCF7, TCHP, TCP11L1, TDG, TDP1, TDRD7, TERF2IP, TESK2, TFB1M, TFDP2, TFRC, TG, TGFBR1, TGIF2, THOC2, THRAP3, THTPA, THUMPD2, TIA1, TIAM2, TIMM44, TINF2, TJP2, TJP3, TLE3, TLK1, TLK2, TLR6, TM7SF3, TM9SF4, TMA7, TMCC3, TMED9, TMEM120B, TMEM131, TMEM131L, TMEM150C, TMEM167B, TMEM168, TMEM170A, TMEM175, TMEM176A, TMEM176B, TMEM200B, TMEM214, TMEM220, TMEM231, TMEM234, TMEM248, TMEM256, TMEM266, TMEM35A, TMEM35B, TMEM38A, TMEM39A, TMEM40, TMEM63B, TMSB4X, TMT1A, TMTC3, TMX4, TNFAIP3, TNFRSF11A, TNFRSF11B, TNFRSF13C, TNFRSF1B, TNFRSF9, TNFSF13B, TNIP1, TNIP2, TNK2, TNKS, TNKS2, TNNI2, TNPO3, TNRC6A, TOB1, TOP2B, TOPBP1, TOPORS, TOR3A, TP53BP1, TP53INP1, TPM4, TPT1, TRA2A, TRAF1, TRAF2, TRAF3, TRAF4, TRAF5, TRAF6, TRAF7, TRAFD1, TRAPPC10, TRAPPC5, TRAPPC8, TRIM21, TRIM26, TRIM28, TRIM33, TRIM8, TRIO, TRIOBP, TRIP10, TRIP12, TRMT10A, TRMT1L, TRNT1, TRPC1, TRPC4AP, TRPM7, TRPT1, TRPV2, TSC22D2, TSPAN13, TSPAN3, TSPAN33, TSPYL4, TST, TTC12, TTC3, TTC4, TTF1, TTLL1, TUBA1A, TUBA1B, TUBA1C, TUBB, TUBB4A, TUBB6, TUT4, TUT7, TVP23A, TXNDC11, TXNIP, TXNL1, TXNRD1, TYW1, U2AF2, UBA1, UBA52, UBA6, UBAP1, UBB, UBC, UBD, UBE2E2, UBE2G1, UBE2H, UBE2I, UBE2O, UBE2W, UBE3A, UBL3, UBN1, UBR2, UBR3, UBR4, UBR5, UBTF, UBXN1, UCP2, UGDH, UGGT1, UHRF2, ULK4, UPF1, UPF2, UPP1, UQCR10, UQCRC1, UQCRH, USP11, USP12, USP14, USP18, USP32, USP34, USP39, USP4, USP40, USP48, USP8, USP9X, USPL1, UTRN, UXT, VAMP5, VARS2, VCP, VDAC2, VDAC3, VEGFB, VIRMA, VLDLR, VPS11, VPS13B, VPS13D, VPS33A, VPS41, VPS4B, VPS53, VPS54, VTI1B, WAC, WAPL, WARS1, WDFY1, WDFY2, WDR1, WDR13, WDR33, WDR37, WDR44, WDR45, WDR48, WDR7, WNK1, WNT10B, WRAP73, WWP2, XIAP, XPO1, XPO4, XPO6, XRCC2, XRCC6, XRN2, XYLT2, YPEL5, YTHDC1, YWHAE, YWHAH, YWHAQ, YWHAZ, YY1, ZBTB1, ZBTB10, ZBTB11, ZBTB17, ZBTB18, ZBTB25, ZBTB38, ZBTB4, ZBTB40, ZBTB43, ZBTB46, ZBTB5, ZBTB8A, ZC3H10, ZC3H11A, ZC3H12D, ZC3HC1, ZCCHC7, ZDHHC14, ZEB1, ZEB2, ZFAND2A, ZFAND6, ZFC3H1, ZFP36L1, ZFP64, ZFR, ZFX, ZFYVE1, ZFYVE26, ZFYVE9, ZGPAT, ZGRF1, ZMAT2, ZMAT5, ZMIZ1, ZMYM1, ZMYM2, ZMYM5, ZMYM6, ZNF143, ZNF148, ZNF205, ZNF207, ZNF217, ZNF226, ZNF263, ZNF281, ZNF292, ZNF326, ZNF34, ZNF35, ZNF362, ZNF408, ZNF444, ZNF451, ZNF496, ZNF516, ZNF579, ZNF592, ZNF609, ZNF614, ZNF624, ZNF638, ZNF644, ZNF711, ZNF771, ZNF879, ZNRF1, ZRANB1, ZRANB2, ZUP1, ZW10, ZWINT, ZYG11B, ZYX, ZZZ3

Column: DataSheet_2.xlsx-MLN2306-gene
Caption: as determined by Seurat’s FindAllMarkers, across all clusters. Complete gene lists are given in **Supplementary File 2**  Click here for additional data file
Genes (1018): A2M, AATF, ABCA1, ABCA6, ABO, ABRACL, ACOD1, ACP5, ACSL5, ACTG1, ACTN1, ACTR3, ADA2, ADAMDEC1, ADCY6, ADGRE5, ADH5, ADM2, ADORA2A, ADORA2B, ADRB3, AFDN, AGRN, AHCY, AHNAK, AIF1, AK7, ALDH1A1, ALDOC, ALOX5AP, AMDHD2, ANAPC11, ANAPC5, ANKRD26, ANKRD37, ANO10, ANPEP, ANXA1, ANXA2, ANXA6, AOC1, APBA1, APBB2, APLP2, APOBEC3H, APOE, APOL3, APP, APPL1, ARAF, AREG, ARFGEF1, ARHGAP10, ARHGAP12, ARHGAP18, ARHGAP28, ARHGAP5, ARHGDIB, ARL4A, ARPC2, ARPC4, ARPC5L, ARRDC3, ARSK, ASB2, ASF1B, ASGR1, ASPA, ASPM, ASRGL1, ATAD2, ATAD5, ATG4D, ATG9A, ATOX1, ATP10D, ATP13A3, ATP1B1, ATP2B1, ATP5MC2, ATP5MJ, ATP6V0A2, ATP6V0D2, ATP6V0E1, AURKB, AXL, B2M, B3GALT2, B3GNT2, BAIAP2L1, BARD1, BASP1, BATF3, BCAS4, BCL11A, BCL2A1, BCL2L15, BCL6, BDH2, BEND5, BEX3, BEX5, BHLHE40, BIRC2, BIRC5, BLNK, BRCA2, BRI3BP, BTF3, BTG1, BTG2, BUB1, BUB1B, BZW1, C1QA, C1QB, C1QC, C2, C2CD5, C3AR1, C7, CACNB3, CADM1, CALD1, CALM1, CALM2, CALM3, CALML5, CAPG, CAPN2, CAPZA1, CARD11, CARD9, CASP6, CAST, CCDC167, CCDC34, CCDC50, CCL22, CCL3, CCL8, CCNA2, CCNB1, CCNB2, CCND2, CCNF, CCR1, CCR7, CCRL2, CD14, CD164, CD164L2, CD180, CD1A, CD1B, CD1D, CD1E, CD2, CD300A, CD300H, CD300LB, CD37, CD38, CD4, CD44, CD47, CD5, CD52, CD53, CD55, CD5L, CD63, CD68, CD74, CD79A, CD81, CD82, CD83, CD84, CD8A, CD9, CDA, CDCA3, CDCA7, CDCA8, CDH17, CDH3, CDKN1A, CDKN2D, CDKN3, CEBPD, CENPA, CENPE, CENPF, CENPK, CENPM, CENPN, CENPS, CENPU, CENPW, CEP55, CFD, CFL1, CHCHD5, CHEK1, CHI3L1, CHID1, CHN1, CHPT1, CHSY1, CKAP2, CKAP2L, CKB, CKS2, CLDN1, CLDN10, CLDN4, CLEC10A, CLEC12A, CLEC4A, CLEC4D, CLEC4E, CLEC6A, CLEC7A, CLEC9A, CLSPN, CMTM6, CNIH2, CNIH4, CNN2, CNN3, CNRIP1, COL5A1, COTL1, COX5A, COXFA4, CPPED1, CREB3L2, CREB5, CREG1, CRIM1, CRIP1, CSF1R, CSF3R, CSRP2, CST3, CST6, CTNNAL1, CTSA, CTSB, CTSC, CTSD, CTSH, CTSK, CTSS, CTSZ, CUL1, CWC27, CX3CR1, CXCL10, CXCL16, CXCL2, CXCL8, CXCL9, CXCR3, CXCR4, CYB561A3, CYBA, CYBB, CYLD, CYP2S1, CYP4V2, CYRIB, CYSTM1, CYTIP, DAB2, DCTN4, DCTN5, DCTPP1, DDIT4, DDT, DEFB1, DEFB4A, DENND5B, DERL3, DEUP1, DHFR, DIXDC1, DLG3, DLGAP5, DLX3, DNAH11, DNASE1L3, DNER, DNLZ, DNMT1, DOCK1, DOK5, DPYSL2, DTL, DTX3L, DTYMK, DUS4L, DUSP1, DUSP2, DUSP6, DUT, DYNLL1, DYNLRB1, DYNLRB2, EBI3, EDNRA, EEF1A1, EEF1B2, EEF1D, EEF1G, EHBP1L1, EIF3G, EIF3K, EIF3M, ELANE, ELN, ELOVL4, EMP3, ENO3, ENPP2, EPAS1, EPC1, EPHX1, EPSTI1, ESCO2, ESD, ESYT1, ETS1, ETS2, ETV2, ETV3, EXOSC10, EYA2, EZR, F11R, F13A1, F2R, F2RL2, FADD, FAM107B, FAM229A, FAM32A, FAU, FCER1A, FCER1G, FCER2, FCGR1A, FCGR2B, FCGR3A, FCGRT, FCN1, FCRL3, FCRLA, FES, FGGY, FGL2, FHL3, FIS1, FKBP11, FKBP1A, FNIP1, FOLR2, FOS, FRG1, FRMD4A, FSCN1, FTH1, FTL, FXYD5, FXYD6, FYB1, GABARAP, GABARAPL2, GADD45A, GADD45B, GALM, GAPDH, GAPT, GBP2, GCAT, GCH1, GCNT1, GCSAM, GDI2, GET1, GFRA2, GGCT, GGT5, GINS1, GINS2, GLIPR1, GLIPR2, GLUL, GMDS, GMFG, GMNN, GMPS, GNG11, GNG2, GNG5, GNG7, GNG8, GNLY, GNPDA1, GNS, GPBP1, GPNMB, GPR15LG, GPR84, GPR87, GPX1, GRAMD2A, GRN, GSN, GSTP1, GUCY1A1, GUCY1B1, H2AZ1, H3-3A, H3-3B, H3C7, HCST, HES1, HHEX, HIF1A, HJURP, HMGB1, HMGB3, HMGCR, HMMR, HMOX1, HNMT, HNRNPA1, HP, HPRT1, HS3ST1, HSD17B11, HSF2BP, HSH2D, HSP90AB1, HTRA1, ICOS, ID2, IDO1, IER3, IER5L, IFI27L2, IFI30, IFI6, IFITM1, IFITM3, IFNGR1, IFT27, IGF2R, IL12B, IL13RA1, IL18, IL18BP, IL1A, IL1B, IL1RN, IL4I1, IL7R, IMPA2, INPP5B, IRF1, IRF8, ISG15, ISG20, ITGA4, ITGAL, ITGB1, ITGB2, ITGB3, ITM2B, ITPRIP, ITSN1, JAG1, JARID2, JCHAIN, JPT1, JUN, JUNB, KCNK1, KCNK16, KCNK17, KCNK6, KCNMB1, KCNN1, KCNT1, KCTD20, KIF11, KIF13B, KIF15, KIF2C, KIF5C, KIFC1, KIT, KLRG1, KLRK1, KMO, KNL1, LAMP1, LAMP3, LAMTOR2, LAMTOR3, LAMTOR4, LASP1, LDHA, LEPROTL1, LGALS1, LGALS3, LGALS9, LGMN, LHFPL2, LIMCH1, LIMD2, LIPA, LMNB1, LMO4, LPAR6, LPXN, LRRC25, LRRK2, LSM8, LSMEM1, LSP1, LTB, LTB4R, LTO1, LY6D, LY6E, LY75, LY86, LY96, LYN, LYPLA1, LYZ, MAGOHB, MAL, MAN1A1, MAP7, MARCKSL1, MCF2L, MCFD2, MCM3, MCM4, MERTK, METTL9, MGST1, MGST3, MIF, MIS18A, MIS18BP1, MITF, MKI67, MMAB, MMP14, MMP9, MND1, MNMIP1, MOB1B, MOSPD1, MOSPD2, MPP7, MRC1, MS4A1, MS4A7, MS4A8, MSR1, MT-CO1, MT-CO3, MT-ND1, MT2A, MT3, MTA3, MTFR2, MTSS1, MUC1, MX2, MXD1, MYBL2, MYBPC2, MYCBP, MYL12A, MYL12B, MYL6, MYO1D, MYO5C, MZB1, NAAA, NACA, NAGA, NAIP, NASP, NCALD, NCAPD2, NCAPG, NCOA7, NCOR1, NDC80, NDUFAF8, NDUFB1, NDUFS7, NDUFV2, NET1, NFAM1, NFKBIA, NFKBIZ, NIBAN1, NINJ1, NKG7, NKIRAS1, NME2, NOCT, NOL7, NOS2, NOTCH3, NPAS2, NPC2, NR1H3, NR4A1, NRN1, NUCLEOLIN, NUF2, NUP133, NUPR1, NUSAP1, OAT, OCSTAMP, OLR1, OSBPL8, OSTF1, OSTN, OXCT1, P2RY10, P2RY6, PABPC1, PAIP2, PAK1, PAM, PAOX, PARM1, PARN, PARP10, PBDC1, PBK, PCDHAC2, PCGF2, PCLAF, PCNA, PCSK6, PDGFB, PDK4, PDXK, PEAK1, PEBP1, PECAM1, PFDN5, PFN1, PGA5, PGAM1, PGK1, PGLS, PHYH, PID1, PIGN, PIGR, PILRA, PIM1, PIM3, PKIB, PKM, PLA2R1, PLAAT3, PLAC8, PLAU, PLBD1, PLD3, PLEKHA5, PLK2, PLP2, PLPP1, PLSCR2, PNP, POGZ, POLR1F, POLR2F, PPA1, PPFIBP1, PPM1K, PPP1R14A, PPT1, PRAM1, PRC1, PRDX1, PRDX5, PRELID1, PRKCE, PROCA1, PROS1, PRP4K, PRPF40A, PRSS12, PSAP, PSMB1, PSMB8, PSMB9, PSME2, PSMG2, PSMG4, PTAFR, PTCH2, PTGDR2, PTK2, PTMS, PTPN22, PTPN6, PTPRC, PTPRCAP, PTPRE, PTPRR, PTTG1, PYCARD, PYROXD2, RAB10, RAB24, RAB30, RAB32, RAB3C, RAB7B, RAB9A, RABGAP1L, RAC1, RACK1, RAD18, RAD51AP1, RALA, RAMP2, RANBP1, RAP1B, RARRES1, RARRES2, RASD2, RASSF4, RER1, RETN, RFC3, RGL1, RGS1, RGS10, RGS18, RHOC, RHOG, RIDA, RIN3, RINL, RMI2, RNASE12, RNASE4, RNASE6, RNASEH2A, RNF128, RNF144B, RNF157, RNF181, RNF19A, RNF44, RNPEPL1, RORC, RPA3, RPP38, RRM2, RSRC2, RUNX2, RUNX3, RXRA, RXYLT1, S100A10, S100A11, S100A12, S100A4, S100A8, S100A9, S1PR5, SAMHD1, SAMSN1, SAT1, SCAMP5, SCIMP, SCIN, SCPEP1, SDC3, SDCBP, SEC11A, SEC11C, SEC14L1, SEC61B, SEC61G, SEC62, SELENOP, SELENOS, SELL, SEMA4A, SEMA4D, SERF2, SERP1, SERPINE1, SETDB1, SGK1, SGMS1, SGPL1, SH2D1B, SH3BGRL, SH3BGRL3, SH3GLB2, SHQ1, SHTN1, SIGLEC1, SIRPA, SIRPB1, SIT1, SKA1, SLAMF7, SLAMF8, SLAMF9, SLC11A1, SLC14A1, SLC15A4, SLC1A3, SLC1A4, SLC1A5, SLC25A5, SLC25A6, SLC27A3, SLC2A3, SLC2A6, SLC40A1, SLC44A2, SLC46A2, SLC7A7, SLCO2B1, SLCO5A1, SMAGP, SMC2, SMC4, SMCO4, SMIM5, SMIM7, SMPDL3A, SMS, SNAI1, SNCA, SND1, SNRPG, SNX10, SNX20, SNX22, SNX25, SNX3, SNX6, SOCS2, SOD1, SOD2, SP140L, SPC24, SPC25, SPCS2, SPDL1, SPIB, SPIC, SPINT2, SPN, SPOCK2, SPP1, SPRY2, SQLE, SREK1IP1, SRGN, SRI, SRPK2, SSR1, SSR2, SSR3, SSR4, ST14, ST6GAL1, ST6GALNAC2, STAMBPL1, STEAP3, STK17A, STK38, STK38L, STK4, STMN1, STMP1, STOM, STX11, STX2, STX7, STYXL1, SUCNR1, SULF2, SULT1A1, SYNE2, SYNGR2, SYT5, TAL1, TAPBP, TARS1, TBC1D4, TBCA, TBXAS1, TCF19, TCF4, TCF7L2, TCN2, TET1, TEX12, TFEC, THBS1, TIFAB, TIMD4, TIMM10, TIMM44, TIMP2, TIPE2, TLR3, TLR4, TMA7, TMBIM6, TMCC3, TMEM150C, TMEM225B, TMEM256, TMEM37, TMEM40, TMIGD3, TMSB4X, TMT1A, TNFRSF13C, TNFRSF1B, TNFRSF9, TNFSF10, TNFSF13B, TNFSF15, TNIP1, TNNI2, TOMM7, TOP2A, TPK1, TPM4, TPT1, TPX2, TREM1, TREM2, TREML2, TRIM14, TRMT10B, TSPAN15, TSPAN3, TSPAN4, TSPAN5, TSPAN7, TSPO, TSTD1, TUBA1A, TUBB, TUBB4A, TUBB6, TUT4, TXNDC17, TXNIP, TYMS, TYROBP, UBA52, UBD, UBE2C, UBE2L3, UCHL1, UFC1, UHRF1, ULK2, UNC119, UPP1, UXT, VAMP8, VAV3, VCAM1, VCAN, VEGFA, VEGFC, VIM, VIP, VMP1, VNN2, VPREB3, VSIG2, VSIG4, VSTM1, WARS1, WDFY4, WWP1, XDH, XRCC2, ZC3H10, ZCWPW1, ZFP36, ZFP36L1, ZFP36L2, ZNRF1, ZP3
